Paper: PMC10869492
Gene lists read by software from the paper's tables and supplementary files (Rummagene). Names were converted to human gene symbols, whatever the organism studied; row order is not kept.

Column: DataSheet_2.xlsx-cor_data_sig_in_CGGA-symbol
Genes (762): LAMB1, LGALS1, TES, TDO2, P2RY8, NCKAP1L, ANG, IER3, C1S, SERPINA1, TMEM151B, ABCA13, PDIA3, GADD45B, CCN1, GPR82, RHOH, ADAM12, FKBP9, PROS1, MS4A7, CCL5, LAPTM5, SNAI1, MCUB, JAML, MMP1, TRIM38, HOXB7, ZDHHC12, MAP3K8, PLEK2, TNFRSF12A, COL5A1, KLHDC7B, COXFA4L3, SLAMF7, HSD3B7, TMEM255B, C1QB, SAT1, SLC17A9, ST14, LILRB2, CR1, CD180, CTSB, TNFRSF10D, LCTL, PLSCR1, POSTN, LOXL2, KMO, DAPP1, CD109, SP100, ITGA1, S100A9, GBP2, ESM1, CXCL6, YBX3, SERPINE1, NMI, LHFPL2, PTPN22, FPR1, SERPINB1, FAM47E-STBD1, BATF, C5AR1, FLNA, IFI30, FAM78B, TNFAIP2, IBSP, EMILIN2, LUM, TNFAIP8, CTSL, SLC11A1, ADAMTS1, RNASE2, BCAT1, MYL9, ADGRE2, APOBEC3F, MYL12A, CXCR4, C6orf141, CLEC12A, CALHM5, TENT5A, TC2N, TNFRSF11A, SLC39A1, SERTAD1, NFAM1, ETV6, OR51E1, NFKB2, SIGLEC7, P2RY6, CD4, SEMA3F, ATP6V0D2, COL8A1, DYRK3, COL4A2, ACP3, STX11, ARHGAP30, DEPP1, MLKL, RELB, CD28, BCL3, ARPC1B, CASP4, HLA-DMB, IL15, SCRT1, FCGBP, CD14, CD93, TMEM71, TMT1B, NCF1, HOXB6, IL7R, NIBAN2, PLEKHA4, COL5A2, SYTL3, CPA4, CARD16, HMOX1, NABP1, EPHA1, MMAA, SECTM1, SBNO2, PIK3R5, JAK3, TMEM217, CABP4, SLC10A3, IL4I1, TMEM140, MSN, P4HA3, MARCO, CD248, IL10RA, FGR, PPP1R15A, SLAMF1, TCIRG1, ZC3H12A, CTBS, SOAT1, JUN, FN1, SPPL2A, CCRL2, KDELR3, HILPDA, CASP1, SLA, FOSL2, LCP1, FBP1, TSLP, MAP2K3, ST8SIA4, KIAA0040, CALU, SP140, PLOD2, OLFML2B, ADAM8, MRC2, SDC1, PTGIR, RGS1, KYNU, PDE6G, SH2D4A, APOL4, GPX8, GBGT1, IQGAP1, KCNE3, SASH3, BCL2A1, UBD, GCH1, VAV1, ACTN1, RBM47, CIITA, PTX3, DNAJB1, BIRC3, FAS, TLR8, VASN, ASPN, MEDAG, RUNX1, CHPF2, ANGPT2, IL1R2, CHI3L1, LOXL1, VASP, FZD5, KCNQ1, CLIC1, KRT7, FES, HSPA6, STEAP3, IFNGR2, ANXA1, APOL1, CASKIN1, ELF4, CD70, KCNIP3, CCL20, SLC39A8, SLC39A14, RNF144B, HK2, CYTIP, SERPING1, COL1A2, GNA15, PDLIM1, CD72, CD276, ZDHHC22, COL6A2, LILRA6, KLRB1, GZMB, SOCS1, IGFBP2, TAGLN2, CXCL10, TMEM176A, CSF1, APOBEC3C, NOD1, GYS1, GPR183, SP140L, MYO1F, TYMP, SLC43A3, FPR3, MX2, SYDE1, VENTX, TOR4A, SLC25A19, KCNN4, LGALS3, SPAG4, COL1A1, IL1R1, F13A1, FCGR2B, EVA1A, CLEC2B, SYK, LTF, COLGALT1, MMD2, CCL8, LILRA5, VNN2, ERO1A, GAPT, MXRA5, LIF, EHD4, GBP3, VNN1, ELK3, PLVAP, CCR7, WIPI1, TUBB6, SPHK1, OSMR, LCK, SERPINA3, GNS, CXCL8, PLP2, CD68, ANPEP, SIT1, MPZL3, PIK3AP1, CD3E, ARPP21, CD80, CD300E, CEBPD, ETV7, GALNT2, FERMT3, STAB1, SLC6A6, RPS6KA1, APOL2, CD300C, TGIF1, TNFRSF10C, CCR2, SQOR, SCIN, CNN2, CLCF1, PARP15, ARHGAP9, RAB38, TNFAIP3, SLAMF9, CD40, MVP, TEAD3, TMEM150B, MPZL2, LBP, CCR5, HLA-DMA, VIM, HCLS1, RND3, COL6A3, MYBPH, TICAM2, CP, SPINT1, METRNL, TAGLN, RDH10, RETN, RAC2, CLEC7A, SEC24D, SLAMF8, RNF135, FCGR2C, TGFBI, PDCD1, LCP2, JPH3, EGFL6, CNN1, GBP1, APOBEC3D, NRP1, S100A8, CFI, IL1B, PI3, VSIG4, ADAP2, LY96, ICAM1, TLR2, TUB, C1QA, ITPRIP, COL13A1, SH2D2A, SPP1, ACTA2, ITGAM, SAA2, ALDH3B1, OLFML3, GABRB3, CAVIN1, TGFB1I1, SHC1, PTGER4, LRRC25, CISH, C2, TRPV4, HAMP, GPNMB, IL1A, ARL4C, FAM20C, SIGLEC9, ATF3, ITK, CAPG, NOX4, GRN, SPON2, RNASE4, ADAMTSL4, SNAI2, TNFSF14, MMP7, PTGS1, TREM1, ITGB7, P3H2, IL2RB, PLAU, HLX, ARL11, RUNX2, SUSD2, PTPN7, MNMIP1, CD74, PLK3, ITGA3, APOBR, ABCC3, CA9, DUSP5, GPR65, MMP9, TRIP6, RASGRP4, COL12A1, CD1D, PDIA4, ITGB2, CCL2, CA12, CTSS, STC1, ULBP2, SLC25A24, RAB42, AEBP1, SOCS3, OSM, SLC47A2, CEACAM4, CYTH4, CALHM6, CD58, PRF1, RIPK3, NCF4, CLEC5A, TFEC, CD151, NXF3, THEMIS2, CD48, DOK3, TNFAIP6, SQSTM1, ARID5A, NIBAN1, HK3, ANGPTL4, TFPI2, PLB1, PLBD1, CD163, APOL6, EHD2, CTSZ, VEGFA, MMP19, P3H1, EXOC3L2, ADM, HSPG2, CD86, LYZ, FCGR2A, VAMP8, PDZK1IP1, SPOCD1, HRH1, MCEMP1, CD69, IL4R, PODNL1, DENND2D, CYP19A1, DOK2, ADGRE1, DPP4, CSF3, PLEK, IRF1, GLIPR1, MR1, S100A11, VDR, PLOD1, FSTL1, PDCD1LG2, TMEM176B, SACK1G, TPRG1, IL10, GCNT1, PLA2G2A, TMEM37, CCL26, UTS2, PDK1, BGN, STK40, SOD2, DTX3L, TNFRSF1A, ITGA5, ELFN2, CD300LB, HAVCR2, RBMS1, KCNIP2, DPYD, CEBPB, CACNA2D4, IL2RA, MMP11, TBX19, IGFBP5, IL6, ITPKC, FCGR3A, BHLHE40, EMP3, CLDN7, CD300LF, HFE, PLIN2, IL1RN, OASL, THBS1, MAP3K7CL, PARVG, ARHGAP18, SLPI, MYO1G, RCAN1, JUNB, MGAT1, SNX20, ADAMTS14, OSCAR, CD2, PPP1R3B, RGS2, B4GALT1, LRRN4CL, CHRDL2, FLNC, KCNE4, P4HA2, TNC, OR2I1, TBC1D10C, RARRES1, HEXB, NNMT, B3GNT8, CYP2S1, PDK3, CD36, CST7, DCBLD2, COL4A1, CHI3L2, SP6, AQP9, C1RL, CELSR1, GBP5, FBXO32, LAIR1, MSR1, STAT5A, IKBKE, PLEKHN1, TIMP1, PIK3R6, BTBD19, KCNJ15, CD52, FPR2, UPP1, ZFP36, MYD88, FAM114A1, WWTR1, HCK, NAMPT, IL2RG, BDKRB2, BACE2, NFKBIZ, SERTAD3, ADPGK, HBEGF, SERPINB8, CGAS, TCAF2, TUBA1C, FCAR, SYT15, ADPRH, CAV1, CD96, SRGN, CXCL1, SAA4, SERPINH1, CHRNA9, EMP1, CCR1, GALNT5, IKBIP, SLN, CMTM7, SLC1A5, LTBR, ATF5, ACTG2, S100A4, CDKN1A, ISG20, DUSP1, CD44, ALOX5AP, PDIA5, IER5L, AHR, C1QC, FCN1, CASP5, SUMF1, G0S2, CFLAR, TRIM21, FMOD, RGS16, GZMA, GALM, MYO1C, COL15A1, BCL2L12, PCOLCE, THBD, CSF2RB, FAM20A, GBE1, LILRB3, PHLDA2, ALPK1, SLAMF6, COL3A1, PRSS23, ANXA2, TENT5B, ECE1, FBLIM1, PDPN, IL15RA, IGFBP3, NSG2, HLA-DOA, FUCA1, NUAK2, MAPK13, PFKFB4, CXCR6, ITGB1, HGF, LTBP2, FNDC3B, SRPX2, RAB32, TPM4, CATSPER1, C1R, SLC16A3, EMILIN1, EDEM2, CASP8, HLA-DRA, NEK6, BST1, MMP14, CAST, ACP5, MYL4, CD274, GPR84, RAB20, C5AR2, LRG1, NCOR2, CD3D, CSTA, GDF15, NLRC4, TCIM, GADD45A, RAB27A, MAFF, FOSL1, SAA1, LYN, GPRC5A, SERPINA5, ANTXR2, ALOX5, MS4A6A, PHETA2, TNFRSF1B, HTRA3, CDCP1, CD300A, TEAD4, NCF2, LAMC1, PLAUR, CDH20, MS4A4A, LDHA, NRXN1, RRBP1, CXCL3, LOX, PRICKLE3, LGALS3BP, GPR132, S100A10, CTHRC1, PPIC, PIM1, CLDN23, PYGL, CPVL, CTSC, SCIMP, SLC7A7, ZBTB42, APOBEC3G, VMP1, MYOF
